Source: Rummagene, which extracts columns of genes from supplementary tables. Genes are given as human symbols even where the study used another organism, and not in the table's order.

Genes (12): ROS1 ASXL1 PTEN PGR PDCD1 EGFR ARID1B TERT RB1 MDM2 SMAD4 KEAP1
Column: fonc-10-01048.nxml--Genes
Caption: tissue re-biopsy samples and blood samples were subjected to next-generation sequencing. As shown in **Table 1**  Genetic alterations in the case identified by NGSARID1BASXL1EGFRKEAP1MDM2PDCD1PGRPTENRB1ROSSMAD4TERT

Paper: PMC7379871
